Paper: PMC10682262
Source: Rummagene, which extracts columns of genes from supplementary tables. Genes are given as human symbols even where the study used another organism, and not in the table's order.

Column: 12640_2023_Article_673.nxml--A
Caption: higher expression and 50 genes with lower expression following combination antipsychotic drug treatment (Table **2**)  Genes included in the CMap analysisNameANKRD1TUBA1AACTBTUBA1BNPPBTUBA1CIGFBP3TPM1TUBBANXA2ACTG1ANXA1CCND1SLC2A3FSTL1MESTTUBB4BCALD1CTGFCALM2S100A10PLK2PFN2CYR61EZRANXA2P2TUBB6LUMTHBS1MYL12ARCAN1PEA15BEX1PRSS23MYL12BSLC7A5PKP2CCND2CPA4FSTL3UGP2TUBB2ACNN3KRT8COL11A1CSRP2GABARAPL1PTRFAMOTL2IVNS1ABP
Genes (49): ATF4, BST2, CD63, CD82, CDKN1A, CRABP1, DBI, DDIT3, DHCR7, DUSP6, EEF1A2, EIF1, EVA1B, FADS1, FADS2, FASN, FTH1, FTL, GPRC5C, H1-10, H2AC18, H2AC19, H2AC25, HMGA1, INSIG1, ITM2C, MMP1, MRNIP, MT2A, MVD, NDRG4, NEFM, NUPR1, PHGDH, PTX3, RGS4, RPS11, SAT1, SCD, SLC20A1, SOD2, SPP1, SQSTM1, TKT, TMEM158, UBB, UBC, VIM, VWA5A

Column: 12640_2023_Article_673.nxml--Unnamed_4
Genes (49): ACTB, ACTG1, AMOTL2, ANKRD1, ANXA1, ANXA2, BEX1, CALD1, CALM2, CAVIN1, CCN1, CCN2, CCND1, CCND2, CNN3, COL11A1, CPA4, CSRP2, EZR, FSTL1, FSTL3, GABARAPL1, IGFBP3, IVNS1ABP, KRT8, LUM, MEST, MYL12A, MYL12B, NPPB, PEA15, PFN2, PKP2, PLK2, PRSS23, RCAN1, S100A10, SLC2A3, SLC7A5, THBS1, TPM1, TUBA1A, TUBA1B, TUBA1C, TUBB, TUBB2A, TUBB4B, TUBB6, UGP2
